Gene lists read by software from the paper's tables and supplementary files (Rummagene). Names were converted to human gene symbols, whatever the organism studied; row order is not kept.

Genes (21): CD38 RYR3 NR3C1 CRHBP RYR1 DBH ADRA2A CRH STAR CRHR1 FKBP5 ADRB2 SLC6A2 OXTR MC2R RYR2 OXT POMC ADRA2B ADRA1A ADRB1
Column: 41598_2025_Article_12085.nxml-Table_1-Short_name

Genes (8): ADRA2A CRHBP CRH ADRA2B ADRB2 ADRA1A CD38 ADRB1
Column: 41598_2025_12085_MOESM1_ESM.pdf-22-Gene

Genes (5): RYR1 OXT NR3C1 POMC OXTR
Column: 41598_2025_12085_MOESM1_ESM.pdf-25-NR3C1

Paper: PMC12274377
